Gene lists read by software from the paper's tables and supplementary files (Rummagene). Names were converted to human gene symbols, whatever the organism studied; row order is not kept.

Genes (194): PTEN, SETMAR, MAGED1, TNFAIP8, CCNE1, CDCA4, ESPL1, BCL7C, CDKN3, ATR, STAG1, SRRT, SSRP1, OIP5, GRAMD4, CYP26B1, RAD1, MAP3K20, LIG3, GAS2, RBBP9, NEK2, CSRNP2, PPP3CA, CDKN1A, TSN, CRIP1, FOXO4, KLHL21, FANCG, N4BP2L2, IER3, ING1, SMC2, EIF4EBP1, RB1, DIDO1, DNAJC10, COL4A3, KMT2A, VPS4A, ROGDI, ASF1A, MNAT1, ZFYVE26, NABP2, PRIM1, IFT25, G0S2, FXR1, FSCN1, SERBP1, PHF8, CDKN2A, FASTKD2, TAF2, CRY1, PRUNE2, DDX11, TCTN3, EMSY, MIS18BP1, FAAP100, KAT5, BANP, BCL2L14, ANAPC10, RASSF1, SMC5, BAG1, TNFRSF10B, ISG20, PPM1D, CSNK2A1, CDKN2D, MGMT, ATAD5, CASP8AP2, MCM2, MC1R, AKAP13, HMGB3, WWOX, API5, POLM, GADD45GIP1, RGS2, RCBTB1, MPL, EAF2, DFFA, FSD1, EMP3, HUS1, APC, AURKC, AVEN, RUVBL1, PDCD5, FAN1, RASGRP2, PLK1, ILK, APIP, SH3GLB1, BIRC3, CCND1, NBN, UBE2Z, DFFB, SFRP5, RGCC, KCTD13, CASP4, MBD4, CUL1, CD44, TP53BP1, DCLRE1A, SKA1, MPHOSPH9, EBAG9, RAD50, BIK, PDCD4, TFPT, RAD52, HTRA2, RRAGC, RIF1, OGG1, THAP12, MAP9, CASP9, CHAC1, SEPTIN8, IGFBP7, GADD45A, SPIN2A, PHLDA1, RBMS1, CCNG2, CDC37L1, ZNRD2, CCN5, CENPF, POLD3, TRAF5, MUS81, ADGRA3, PRR5, RHOT1, ANXA4, CDC73, MPHOSPH6, DCTN1, BNIP3L, CCN1, CGRRF1, POLD2, HEMK1, ITGB3BP, OFD1, CAPRIN2, BIRC5, NSL1, TM2D1, LAMTOR5, UBE2N, TEX261, TIMP1, POGK, HELZ, SAC3D1, CEP55, KIN, UNC5B, CEP164, PHB1, NOTCH2, EI24, FASTKD1, RECQL, PPP2R3B, HBP1, LAMP3, MCM9, CDKN1C, CHD1L, CENPE, RBL2, GINS3, PCID2, MPHOSPH8
Column: pone.0063053.s002.xls-compare_result-Unnamed_1
Caption: cyclin D1, cyclin E1, growth arrest and DNA damage, cullin 1 (Fig. 1B–C, and **Table S2**)  Genes encoding key factors of the cell cycle were affected by L. casei and B. breve co-culturing. SLR value indicates the difference in Log2 between the signals of Caco-2 cultivated with bacteria (L. casei or B. breve) and Caco-2 cells alone and their associated p-values.(XLS)  Click here for additional data file

Paper: PMC3639975
